Paper: PMC12377385
Source: Rummagene, which extracts columns of genes from supplementary tables. Genes are given as human symbols even where the study used another organism, and not in the table's order.

Column: jir-18-11463.nxml-Table_3-Patient_ID
Genes (8): CD7 CD5 CD4 CD6 MME CD9 CD2 CD8A
